Paper: PMC6774256
Gene lists read by software from the paper's tables and supplementary files (Rummagene). Names were converted to human gene symbols, whatever the organism studied; row order is not kept.

Column: v1.xml-Table_2-Unnamed_0
Genes (12): MYOD1 HS3ST2 TMEFF2 ASCL1 CADM1 MOS SOX1 MAL SOX17 DCC ATP10A ADCYAP1

Column: v1.xml-Table_3-Unnamed_0
Genes (13): DCC MYOD1 ADCYAP1 SOX1 EPB41L3 TMEFF2 MAL MOS ATP10A CADM1 SOX17 HS3ST2 ASCL1

Column: v1.xml-Table_4-Gene
Genes (8): HS3ST2 SOX1 DCC TMEFF2 SOX17 ADCYAP1 MOS EPB41L3
